Paper: PMC13677852
Source: Rummagene, which extracts columns of genes from supplementary tables. Genes are given as human symbols even where the study used another organism, and not in the table's order.

Column: Table_1.xlsx-Sheet1-Unnamed_5
Genes (5): TAS2R14 TAS2R19 TAS2R3 TAS2R4 TAS2R5
